Paper: PMC10911366
Source: Rummagene, which extracts columns of genes from supplementary tables. Genes are given as human symbols even where the study used another organism, and not in the table's order.

Column: aging-16-205502-s003.docx-0-Supplementary_Table_2_List_of_Pancancer_immune_metagenes
Genes (767): ABAT, ABCA1, ABCB1, ABCD1, ABHD3, ABTB1, ACADM, ACAP1, ACP5, ACTG1, ACTN4, ACTR3, ADA2, ADAM12, ADAM28, ADAM8, ADAMTS12, ADAMTS3, ADCY9, ADGRE1, ADGRE3, ADRM1, AHCYL1, AHCYL2, AHNAK, AHSA1, AICDA, AIF1, AIM2, AKNA, AKR7A3, AKT3, ALCAM, ALDH1A2, ALDH3A2, ALDH9A1, ALOX15, AMPD2, AMT, ANK1, ANKRD22, ANXA5, APOBEC3A, APOL3, AQP3, AQP9, ARHGAP10, ARHGAP15, ARHGAP25, ARL1, ASB2, ASGR1, ASGR2, ATIC, ATM, ATP10D, ATP5F1A, ATP5F1B, ATP5MG, ATP6V1A, ATP6V1B2, AXL, B3GALNT1, B3GALT2, B3GAT1, BACH2, BASP1, BBS12, BCL11B, BCL2, BCL2L1, BCL6, BIRC3, BIRC5, BLK, BMI1, BRIP1, BST1, BST2, BTN2A2, BTN3A2, BTNL8, BZW2, C1GALT1C1, C1QB, C1QC, C1orf162, C1orf54, C2CD4A, C2CD4B, C3AR1, C5AR2, C5orf15, CA2, CALD1, CAMTA1, CAPG, CAPZA1, CARD8, CASP3, CASP5, CASQ1, CAVIN2, CBX6, CCDC88A, CCL1, CCL13, CCL14, CCL18, CCL20, CCL21, CCL23, CCL26, CCL3L1, CCL3L3, CCL4, CCL5, CCNA1, CCNA2, CCNB1, CCR2, CCR5, CCR7, CCR9, CCT6B, CD101, CD109, CD14, CD151, CD160, CD180, CD19, CD1D, CD2, CD200, CD207, CD209, CD22, CD27, CD300E, CD300LB, CD300LF, CD302, CD33, CD36, CD37, CD38, CD3D, CD3E, CD3G, CD4, CD40, CD47, CD48, CD52, CD53, CD55, CD59, CD6, CD63, CD68, CD69, CD7, CD70, CD72, CD79B, CD83, CD84, CD86, CD8A, CD96, CDA, CDC25C, CDC5L, CDC7, CDH2, CDH3, CDHR1, CDK5, CDK5R1, CDKN3, CEACAM3, CEACAM8, CEBPA, CENPF, CETN3, CFHR3, CFL1, CFLAR, CFP, CHRM3, CHST12, CHST15, CLCN5, CLEC10A, CLEC17A, CLEC1A, CLEC4A, CLEC4C, CLEC5A, CLEC7A, CLEC9A, CLIC2, CLIC3, CLTB, CMA1, CMKLR1, CNPY3, CNPY4, CNR1, CNR2, COL23A1, COL4A1, COL4A4, COL5A3, COX7A2L, CPA3, CPM, CR2, CREB1, CREB3L4, CREB5, CRTAM, CRTC2, CRTC3, CRYBB1, CSE1L, CSF1, CSF1R, CSF2, CSF2RA, CSF3R, CSNK2A2, CSRP2, CSTA, CSTB, CTBS, CTPS1, CTSD, CTSG, CTSS, CTSZ, CXCL1, CXCR1, CXCR2, CXCR4, CXCR6, CYBB, CYLD, CYP27A1, CYP27B1, CYRIA, CYTH1, DAB1, DAB2, DACH1, DAPK1, DAPK2, DAPP1, DARS1, DAXX, DAZAP2, DBNL, DCAF12, DDX17, DDX55, DEPDC5, DGKH, DHFR, DLC1, DLEU7, DLL4, DNAJC12, DOC2B, DOCK9, DPP4, DPYD, DRC2, DUSP14, DUSP2, DUSP6, DYNLL1, DYRK2, EGR3, EIF1, EIF3M, EIF4A1, ELMO2, ELMOD3, EMP1, EMP3, ENC1, ENG, ENPP1, ENTPD5, ERBB3, ESCO2, ETS1, EVI5, EXO1, EXOC6, EXOSC9, EZH2, F11R, F12, F13A1, FABP1, FABP5, FADD, FASLG, FBXO30, FCAR, FCER1A, FCER1G, FCGR1A, FCGR2A, FCGR2B, FCGR2C, FCGR3A, FCGR3B, FCN1, FCRL1, FCRL2, FCRL3, FCRL4, FCRL5, FCRL6, FCRLA, FERMT3, FES, FFAR2, FGF18, FGF2, FGF7, FKBP4, FLT3LG, FN1, FOSB, FOSL1, FOXP3, FPR1, FPR2, FRAT2, FRMD4A, FST, FSTL1, FTL, FUCA1, FURIN, FUT4, FUT5, FYN, FZD2, FZR1, GAB3, GABARAP, GASK1B, GATA2, GATA3, GATM, GBP3, GDE1, GEMIN6, GFPT2, GIPR, GLIPR1, GLS2, GLUD1, GM2A, GMPR, GNAI1, GNG7, GNLY, GPR137B, GPR18, GPR183, GPR25, GPR27, GPR65, GPRC5C, GPSM3, GPT2, GPX1, GRB2, GREM2, GRIN1, GSS, GSTA4, GUSB, GZMA, GZMH, GZMK, GZMM, HAL, HAPLN3, HAVCR1, HDAC9, HDC, HDGFL2, HELLS, HEY1, HIGD1A, HIVEP2, HK3, HLA-DMB, HLA-DOB, HLA-DPA1, HLA-DPB1, HLA-DQA1, HLA-DQA2, HLA-E, HNMT, HOXA1, HRH1, HS2ST1, HS3ST1, HSD11B1, HSPA4, HSPA6, HSPB6, HTR2B, HUNK, HVCN1, IARS1, ICAM2, ICAM3, IDH3A, IFI16, IFITM2, IFT80, IGF1, IGF2, IGFBP5, IGSF6, IKZF1, IL10RB, IL12A, IL17A, IL17C, IL17F, IL17RA, IL17RC, IL17RE, IL18BP, IL1RN, IL21R, IL23A, IL26, IL2RB, IL32, IL34, IL3RA, IL4R, IL5RA, ILDR1, INKA2, INPP5F, IRAG2, IRF1, ISM2, ITGA2B, ITGA4, ITGA9, ITGAL, ITGAM, ITGB1, ITGB2, ITGB4, ITIH2, ITK, IVNS1ABP, KANK2, KDM4C, KIF11, KIR2DL1, KIR2DL2, KIR2DL3, KIR2DS1, KIR2DS2, KIR2DS4, KIR2DS5, KIR3DL1, KIR3DL2, KIRREL3, KLF5, KLHL21, KLHL7, KLRC1, KLRF1, KLRG1, KNTC1, KRT23, KRT80, KRT86, L1CAM, LAIR2, LAMC1, LAMP2, LAMP3, LCK, LCORL, LDB3, LGALS1, LGMN, LILRA5, LILRB5, LIME1, LIPA, LMNB1, LONRF3, LRP1, LRRC32, LRRC42, LSP1, LST1, LTC4S, LTK, MAGED1, MAK, MAN1B1, MAPK7, MARCKSL1, MARCO, MBP, MC5R, MDH1, METRNL, METTL21A, MFAP3L, MGAM, MICA, MICAL3, MICB, MINPP1, MLST8, MMD, MMP12, MMP15, MMP25, MNDA, MOCOS, MPL, MPZL1, MRC1, MS4A1, MS4A2, MS4A6A, MSRB1, MYC, MYL6B, NAA16, NCAM1, NCF1, NCOA4, NCR1, NCR2, NDUFB9, NEFL, NFATC2IP, NFKBIA, NIBAN3, NKG7, NME8, NOL11, NOS2, NOTCH3, NPL, NR4A3, NRP1, NRP2, NTRK1, NUCB2, NUF2, OFD1, OGT, OSBPL1A, P2RX5, P2RY10, P2RY14, PARVG, PDCD1, PDCD1LG2, PDCD6, PDE4B, PDE6C, PDGFRL, PDIA4, PDPN, PELO, PGGHG, PHLDA1, PHRF1, PIK3IP1, PILRA, PKD2L2, PKM, PLA2G4A, PLAU, PLEK, PNOC, PNPLA6, PORCN, PQBP1, PRC1, PRDX1, PROK2, PRSS23, PSAP, PSAT1, PSMC4, PTGDR2, PTGER2, PTGES2, PTGIR, PTGS1, PTGS2, PTRH2, RAB1A, RAB27B, RAB38, RAE1, RAET1E, RALB, RARA, RBMS3, RCSD1, RDX, REPS1, RETNLB, RETREG1, RGS1, RGS16, RHOA, RNASE2, RNASE3, RNF125, RNF128, RNF141, RPL37A, RPS24, RPS7, RPS9, RRAGD, RRP12, RTKN2, RUBCN, RUNX2, RYR1, S100A12, S100A4, S100A8, S100A9, SAMSN1, SAV1, SCG2, SDCBP, SEC14L1, SELE, SELL, SELP, SERTAD2, SETD7, SFXN3, SH2D6, SH3KBP1, SIGLEC1, SIGLEC10, SIGLEC14, SIGLEC5, SIGLEC6, SIGLEC7, SIGLEC8, SIGLEC9, SIK1, SIRPA, SIRPG, SIT1, SKAP1, SLA, SLAMF9, SLC15A3, SLC18A2, SLC25A37, SLC35B3, SLC6A4, SLC7A7, SMAD4, SMCO4, SNURF, SORL1, SOX5, SP100, SPCS3, SPIB, SPP1, SRA1, ST3GAL6, ST8SIA4, STAB1, STAC, STAP1, STAT5A, STAT5B, STEAP4, STX4, SYNM, TACSTD2, TAGAP, TAL1, TBX21, TCL1A, TEX264, TFEC, THBD, THUMPD2, TIGIT, TIMM13, TIPIN, TLR8, TLR9, TMBIM6, TMED2, TMPRSS3, TNFAIP2, TNFRSF10C, TNFRSF11A, TNFRSF17, TNFRSF1A, TNFRSF6B, TNFSF14, TNIP2, TOGARAM2, TOX4, TPK1, TRADD, TRAF1, TRAF3IP2, TRAT1, TREM1, TREM2, TREML1, TREML4, TRIB2, TSLP, TXNIP, TYRO3, UBA52, UBASH3A, UBD, ULBP1, UPK3A, UPP1, UQCRB, USP9Y, VCAM1, VIM, VNN1, VNN2, WIPF1, WNT5B, XPO6, XRCC6, YBX2, ZAP70, ZCCHC2, ZCRB1, ZEB2
